Gene lists read by software from the paper's tables and supplementary files (Rummagene). Names were converted to human gene symbols, whatever the organism studied; row order is not kept.

Genes (256): ABCB6, ABTB2, ACSF2, ACVR1C, ADAMTS7, ADIG, AMH, ANAPC10, AP1M2, ARHGAP24, ARHGAP40, ARID3B, ARL4A, ASCC2, ASCC3, ASCL2, ASTN1, ATG9A, ATP9B, BAIAP2L1, BANK1, BANP, BOLL, BST1, BTNL9, C11orf87, C18orf54, C5orf63, CAVIN3, CCDC68, CCM2L, CDC16, CDH15, CDK14, CEBPD, CENPF, CEP15, CFAP206, CFAP58, CHD7, CHRNB1, CHST8, CLDN3, CLDND2, CLEC14A, CLK3, COL11A2, COL1A2, COL6A1, COMT, COX7A1, CTSF, CTTNBP2, CWF19L1, CYB5R2, CYP2J2, CYP7B1, DIO3, DNAJB9, DRC11, DYNAP, EFCAB12, EOMES, ERBB4, ERICH6, ERVMER34-1, ESD, ETFB, FAM120AOS, FAM184B, FAM222A, FAM47E-STBD1, FAN1, FASTK, FBXO39, FDFT1, FGF11, FHIT, FKBP11, FLOT1, FLRT2, FMN1, FRA10AC1, FRMD3, FUBP1, GALNT16, GALNT9, GCA, GFM1, GLIPR1L2, GNG13, GOLGA8A, GOLGA8B, GOPC, GPR180, GRPEL1, GSTO2, GTF2H4, HES5, HLA-A, HLTF, HMGCLL1, HOXA7, HOXD11, HSD17B14, HSF4, HYI, IFI35, INSM2, IQSEC1, IRF6, ISL2, ITGA7, KCNE3, KCNIP2, KCNK5, L3MBTL4, LBX2, LETMD1, LGI1, LIAT1, LOC728392, LRFN5, LRIF1, LRRN1, LSM8, LTBP3, LUC7L, LXN, MACROD1, MAST1, MEGF10, MIS18BP1, MORF4L1, MPZL3, MTARC2, MTHFSD, MTMR3, MTO1, MYO5C, NCKAP1, NDST3, NFATC1, NGFR, NID1, NKAIN3, NLGN1, NLRP1, NOX5, NPTX2, NTRK2, NXN, NXPH1, OPCML, ORC5, PADI2, PAFAH1B3, PAH, PAOX, PAPOLA, PCDHA11, PDE4A, PEG10, PGLYRP1, PGLYRP3, PLEC, PLEKHA4, PLK5, PNKD, PRAC1, PREX2, PRKDC, PRR11, PRR16, PTPRF, PTTG1, PXMP4, RAB26, RAB27B, RAB38, RAP1GAP2, RASEF, RASSF6, RECQL5, RFX6, RGMA, RHOJ, RNF166, RNF207, RNLS, RPH3A, RXRB, SCAND3, SCARA5, SCRG1, SDR42E1, SEPTIN14, SESTD1, SGCE, SIAH3, SIM1, SLC11A2, SLC44A2, SLC46A2, SLC4A7, SLITRK1, SMG8, SMIM5, SORCS2, SORD, SPAG4, SPART, SPEG, STAC, STARD13, STMN1, SVIL, SZT2, TBX1, TEKT1, TFAP2C, TFCP2, TGFBI, TGIF1, THAP5, THNSL2, TM4SF5, TMBIM1, TMBIM4, TMEM126A, TMF1, TMT1B, TMUB1, TNFRSF18, TNRC6C, TRIM58, TRIOBP, TSPO, UBE2T, UBE3D, UGGT2, VAC14, VMO1, VPS26C, VSTM5, WNK4, XAF1, ZBED8, ZFHX3, ZFP37, ZFPM2, ZNF215, ZNF44, ZNF563, ZNF784, ZSCAN5A
Column: IJC-157-788-s010.xlsx-SPOR-EPIVAR_HYPER_UNIVOCAL-UNIVOCAL_SPORADIC_EPIVAR_HYPER; IJC-157-788-s006.xlsx-Input-Unnamed_0

Genes (48): AACS, AGAP2, ARHGEF17, BSG, CAV2, COMTD1, CPXM2, CTNNA1, CYTH1, DDR2, DIP2C, DUSP22, EXOC2, FAM228A, FAT3, FBXW8, GPHA2, HIF3A, HSPB9, KIAA0930, KIR2DL4, KIR3DL1, LMNTD1, LRFN1, LRRTM2, MAJIN, MKRN3, MSH4, NAV2, NFYA, OPCML, PLA2G4D, POMC, PPP2R2D, RAP1GAP, RPH3AL, SH3BGR, SLC52A3, SNU13, SOX30, TDRD1, TENT4A, TNXB, TSPAN9, TXNDC15, VGLL4, ZBTB22, ZDHHC14
Column: IJC-157-788-s010.xlsx-SPOR_EPIVAR_HYPO-Gene_refGene; IJC-157-788-s008.xlsx-SPOR_FREQ_HYPO-LOCUS_HYPOM

Genes (51): AACS, AGAP2, ARHGEF17, BNIP3, BSG, CAV2, CPXM2, CRYL1, CTNNA1, CTSD, CYTH1, DDR2, DIP2C, EXOC2, FAM228A, FAT3, FBXW8, GET1-SH3BGR, GJB6, GPHA2, HIF3A, HSPB9, IFNL1, KIAA0930, KIR2DL4, KIR3DL1, LMNTD1, LRFN1, LRRTM2, MAJIN, MKRN3, NAV2, OPCML, PLA2G4D, POMC, PPP2R2D, RAP1GAP, SH3BGR, SLC52A3, SNU13, SNX7, SOCS3, SOX30, SYT8, TDRD1, TENT4A, TNXB, TSPAN9, TXNDC15, VGLL4, ZBTB22
Column: IJC-157-788-s010.xlsx-SPOR-EPIVAR_HYPO_UNIVOCAL-UNIVOCAL_SPORADIC_EPIVAR_HYPO

Genes (669): AADAT, AARD, AASDHPPT, AASS, ABCC8, ABCG2, ABHD8, ACBD4, ACP2, ACSF2, ACSL1, ADAMTS19, ADARB2, ADCY8, ADCY9, ADCYAP1, ADGRL3, ADRA1A, AHCYL1, AKAP19, ALDH1A2, ALDH2, AMH, ANK3, ANKAR, ANKH, ANKHD1-EIF4EBP3, ANO3, AP3M2, ARHGAP22, ARHGAP24, ARHGEF26, ARID3B, ASCC2, ASCL2, ASH2L, ASIC2, ASTN1, ASXL2, ASXL3, ATP5MC2, ATP5MC3, AVPR1A, B4GALNT2, BAALC, BARHL1, BARHL2, BASP1, BCAR3, BCL2L11, BDNF, BHLHE22, BMF, BNC1, BNC2, BRINP2, BRINP3, BSX, BTBD3, BTC, C11orf87, C17orf107, C2CD4A, C2orf15, C6orf141, CA10, CABLES1, CACNA1D, CACNA1E, CACNA2D3, CACNB2, CADM2, CASR, CAVIN3, CBLN4, CCDC63, CCSER1, CD34, CD40, CDH11, CDH15, CDH20, CDH6, CDIN1, CDK14, CDK5R1, CDK5R2, CDKL2, CDX2, CEACAM21, CENPF, CEP15, CEP43, CEP57L1, CFAP221, CH25H, CHAD, CHMP4C, CHRNB1, CHRNE, CHST9, CIDEB, CITED2, CLDN11, CLEC14A, CLVS2, CNKSR3, CNTN1, CNTN4, CNTN5, CNTNAP2, COA5, COL4A1, COL4A3, COL4A4, COMT, CPQ, CRISPLD1, CSMD1, CSMD3, CSRP1, CWH43, CXXC4, CYP26A1, CYP7B1, DBNDD2, DBX1, DBX2, DCC, DDX28, DDX31, DDX56, DDX60, DECR1, DHH, DHRS4L2, DIABLO, DIPK2A, DIXDC1, DKK1, DLG2, DLX5, DMRTA2, DNAH9, DNAJC6, DPH6, DPP6, DR1, DRGX, DSC3, DTYMK, DYNAP, DYNLT5, EBF2, EDNRB, EFCAB12, EFEMP1, EGR1, EID3, EIF4EBP3, EIPR1, ELAVL2, EN1, EPHA5, EPHA6, EPHA7, EPHX3, EPS8, ERBB2, ERBB4, ERBIN, ERCC8, ERICH3, ERVMER34-1, ESRP2, ESRRG, EVX1, FAAP100, FABP3, FAM162B, FAM184B, FAM76A, FAM91A1, FAN1, FAT1, FBLN5, FCHO2, FHIT, FJX1, FLOT1, FLRT2, FLYWCH2, FNDC3A, FOXA1, FOXB2, FOXC1, FOXD1, FOXF2, FOXQ1, FREM2, FREM3, FSCN2, FSTL5, FZD10, G3BP2, GABRA2, GABRA4, GABRA5, GABRB3, GABRG3, GALNT16, GALNT17, GAREM1, GAS7, GATM, GDF10, GFM1, GLI3, GLIPR1L2, GNA13, GNAS, GNG13, GOLIM4, GOPC, GPAT3, GPC6, GPM6A, GPR149, GPR158, GPR160, GPR21, GPR83, GRIA2, GRID2, GRIK1, GRIK2, GRIN2C, GRM1, GRM7, GTF2H4, GTF3C4, GUCY1A1, GUCY1B1, HAND2, HAPLN4, HAS3, HCN1, HES5, HHEX, HIKESHI, HINT2, HMX2, HMX3, HNRNPAB, HOXA7, HOXA9, HOXB8, HOXD10, HOXD11, HOXD9, HPDL, HPS4, HS3ST4, HSF4, HSPA1A, HSPA9, HSPH1, HTR1B, HTR1E, ID4, IGSF22, ING5, INTU, IQCK, IRX1, ISLR2, ITGA8, IVD, JKAMP, JMJD6, JMY, KANK1, KCNJ8, KCNK13, KCNK2, KCNV1, KIAA1217, KIF26B, KLF10, KLHL14, KLHL21, KPNA2, KRCC1, L3HYPDH, L3MBTL4, LAD1, LAIR1, LAYN, LBX2, LGR5, LHX8, LIAT1, LIME1, LIN7A, LINGO2, LLPH, LMCD1, LMX1A, LOC728392, LOX, LPAR1, LRFN5, LRP1B, LRRC38, LRRC49, LRRCC1, LRRIQ1, LRRN1, LSAMP, LSR, LTB4R2, LUZP2, LVRN, LXN, LYPD1, LYPD6, MACROD2, MACROH2A1, MAD2L1BP, MAEA, MAFG, MAGI3, MAL, MAP1B, MAP2, MARCHF1, MARCHF11, MARCHF4, MARK3, MARVELD2, MAST1, MBLAC2, MDGA2, ME1, ME3, MEGF10, MEIS1, MEIS2, MEOX2, METTL23, MGAT1, MICU3, MIPOL1, MMP16, MMP2, MPC1, MPPED2, MRPL18, MRPL34, MSANTD4, MSL3B, MST1R, MSX2, MTARC2, MTMR7, MTSS2, MYH14, MYO10, MYO1C, MYO3A, MYOD1, NAA20, NAALAD2, NADK2, NALCN, NANP, NBEA, NCAM2, NCAPD3, NCBP1, NCBP2, NCBP2AS2, NDUFA6, NDUFAF3, NEDD4L, NEGR1, NEIL1, NELFA, NFATC2, NFE2L2, NFIX, NFYC, NID1, NKAIN3, NKX2-2, NLGN1, NLRP14, NMNAT3, NOG, NOL4, NOP14, NOVA1, NPAS2, NPNT, NR1H3, NR2E1, NRG1, NRG3, NRXN1, NRXN3, NTRK2, NUDT1, NUFIP2, NXPH1, NXPH4, ONECUT1, ONECUT2, OPCML, OR2B2, ORC5, OSR2, OTP, OTX1, OTX2, OXCT1, OXGR1, PALM2AKAP2, PAPSS2, PARD3, PARVA, PAXIP1, PBX3, PCDH17, PCDH20, PCDH9, PCDHAC2, PCSK1, PDE1C, PDE4A, PDE4D, PDE7A, PDE8A, PDK4, PENK, PES1, PEX5, PEX5L, PGLYRP1, PGR, PHACTR2, PHTF1, PKM, PKNOX1, PLA2G7, PLIN5, PLPP4, PLPPR1, PLPPR4, PLSCR1, PLXNC1, POLI, POU3F3, POU4F3, PPFIA4, PPP1R3C, PPP1R7, PPP1R9A, PRAC1, PRDM13, PRDM2, PREX2, PRKCZ, PRKG1, PRKG2, PRR15, PRR16, PRUNE2, PSMG1, PSTPIP2, PTCHD4, PTER, PTGFR, PTGS2, PTPN13, PTPRG, PTPRN, PTPRN2, PTX3, PYGO1, RAB3C, RAB3GAP2, RABGAP1, RAD17, RAPGEFL1, RBFOX1, RBP1, RDH10, REC8, RFX6, RGS2, RHOBTB1, RHOJ, RIBC2, RICTOR, RIMS1, RIN1, RING1, RNF220, RNLS, ROBO3, ROR1, RORA, RSPO2, RSPO4, RTN1, RWDD1, RXRB, S100A6, SDR42E1, SELENON, SEMA3C, SEMA3E, SEPTIN8, SERPINE2, SETD6, SFSWAP, SGIP1, SGMS2, SHOX2, SIM1, SIPA1L3, SLAIN1, SLC10A4, SLC13A5, SLC33A2, SLC5A7, SLC6A1, SLC6A15, SLC6A3, SLC6A4, SLC7A2, SLC9B2, SLITRK1, SLITRK3, SLITRK5, SMO, SMPDL3A, SNAI2, SNTG1, SNX19, SNX8, SOX17, SOX2, SOX9, SPAG1, SPAG8, SPART, SPATS1, SPHKAP, SPRY2, SRRM1, SSTR1, ST6GALNAC3, STAC, STARD13, STEAP2, STUM, SUOX, SVEP1, SYBU, TAC1, TAF7, TBX18, TCF12, TCF4, TCN2, TCTA, TENT5A, TFAP2A, TFAP2B, TFAP2C, THAP10, THAP7, THUMPD3, TIGD7, TLNRD1, TLX3, TMEM131, TMEM132C, TMEM200C, TMEM229A, TMEM51, TMPRSS2, TMTC1, TNFSF11, TNFSF4, TNPO1, TOM1L1, TRAM1L1, TRIM27, TRIM31, TRIM37, TRIM47, TRIM58, TRIM8, TRIM9, TRIOBP, TRIQK, TRPC6, TSC22D1, TSSC4, TSTD2, TTPA, TXNRD1, UBE2T, UCHL5, UCK2, UCP1, UNC50, UNC5D, UNC80, USP13, USP3, USP6, VAPA, VAX1, VGLL2, VMO1, VPS13C, VPS16, VSTM2A, WDR17, WDR86, WDTC1, WEE1, WNK4, WNT2, WNT3A, WRAP73, WSCD2, WT1, YJU2B, ZBTB25, ZC3HAV1, ZDHHC22, ZFP30, ZFPM2, ZIC1, ZIC2, ZIC4, ZNF112, ZNF135, ZNF154, ZNF155, ZNF214, ZNF229, ZNF248, ZNF256, ZNF324, ZNF35, ZNF454, ZNF462, ZNF572, ZNF585B, ZNF75A, ZNF784, ZNF804B, ZNF841, ZSCAN1
Column: IJC-157-788-s008.xlsx-LS_FREQ_HYPER-LOCUS_HYPERM

Genes (54): AACS, ABCC1, ABTB3, AGA, ANKRD6, ANKRD66, ARHGEF17, CLUH, CYP2E1, DDR2, DIP2C, DNAAF5, DUSP22, EIPR1, ELOA2, EPX, ERGIC1, EVL, EXOC2, FOXK2, GNAS, GORASP2, GPHA2, GPRC5D, HUS1B, KATNAL2, KCNE4, KCNQ1, KLRD1, LRRTM2, MAJIN, MEIKIN, PDPR, PITPNA, PLEKHB1, PPP2R5B, PRDM8, PRKACB, PRMT1, PRX, PSMA8, PTCHD3, RGS3, SLC12A4, SNU13, SOX30, STPG4, SVOPL, TAP2, TMEM163, TOLLIP, VSIG2, XXYLT1, ZDHHC14
Column: IJC-157-788-s008.xlsx-LS_FREQ_HYPO-LOCUS_HYPOM

Genes (202): ABCB6, ACSF2, ACVR1C, AMH, ANAPC10, AP1M2, ARHGAP24, ARHGAP40, ARID3B, ARL4A, ASCC2, ASCL2, ASTN1, ATP9B, BANK1, BANP, BOLL, BST1, BTNL9, C11orf87, CAVIN3, CCDC68, CCM2L, CDC16, CDH15, CDK14, CEBPD, CENPF, CEP15, CFAP206, CFAP58, CHRNB1, CHST8, CLDN3, CLDND2, CLEC14A, COL1A2, COL6A1, COMT, COX7A1, CTSF, CWF19L1, CYB5R2, CYP2J2, CYP7B1, DNAJB9, DRC11, DYNAP, EFCAB12, ERBB4, ERICH6, ERVMER34-1, ESD, ETFB, FAM184B, FAM222A, FAN1, FASTK, FBXO39, FDFT1, FGF11, FHIT, FKBP11, FLOT1, FLRT2, FMN1, FRA10AC1, FUBP1, GALNT16, GCA, GFM1, GLIPR1L2, GNG13, GOPC, GSTO2, GTF2H4, HES5, HLTF, HMGCLL1, HOXA7, HOXD11, HSD17B14, HSF4, IFI35, INSM2, IQSEC1, IRF6, ISL2, KCNE3, KCNIP2, KCNK5, L3MBTL4, LBX2, LETMD1, LIAT1, LOC728392, LRFN5, LRIF1, LRRN1, LSM8, LTBP3, LXN, MACROD1, MAST1, MEGF10, MIS18BP1, MPZL3, MTARC2, MTHFSD, MTO1, MYO5C, NCKAP1, NID1, NKAIN3, NLGN1, NLRP1, NOX5, NTRK2, NXN, NXPH1, OPCML, ORC5, PADI2, PAFAH1B3, PAH, PAOX, PCDHA11, PDE4A, PEG10, PGLYRP1, PLEC, PLEKHA4, PLK5, PNKD, PREX2, PRR16, PXMP4, RAB26, RAB38, RASSF6, RECQL5, RFX6, RGMA, RHOJ, RNF166, RNLS, RPH3A, RXRB, SCAND3, SCARA5, SCRG1, SDR42E1, SESTD1, SGCE, SIAH3, SIM1, SLC46A2, SLITRK1, SMG8, SMIM5, SORD, SPAG4, SPART, SPEG, STAC, STARD13, STMN1, SVIL, SZT2, TBX1, TEKT1, TFAP2C, TFCP2, TGFBI, TGIF1, THAP5, THNSL2, TM4SF5, TMBIM4, TMEM126A, TMF1, TMT1B, TNFRSF18, TRIM58, TRIOBP, TSPO, UBE2T, UBE3D, UGGT2, VAC14, VMO1, VPS26C, VSTM5, WNK4, ZBED8, ZFHX3, ZFP37, ZFPM2, ZNF215, ZNF563, ZNF784, ZSCAN5A
Column: IJC-157-788-s008.xlsx-SPOR_FREQ_HYPER-LOCUS_HYPERM

Genes (39): ADAM12, ATF3, BCL2L11, CD82, CDC25B, CDH11, CDH3, DKK1, EIF4E, ENO1, EPM2AIP1, ERBB2, ERBB4, FAN1, FUT4, HSPA1A, HSPH1, ITGB1, KLK10, LOX, LPAR1, MLH1, MMP2, MST1R, NOG, NRG1, OPCML, PAX3, PGR, PRKDC, PTPN13, PTPRG, RBFOX1, S100A6, S100A8, TNFRSF19, WNT2, WT1, ZFHX3
Column: IJC-157-788-s007.xlsx-Direct-Unnamed_0

Genes (448): ABCB6, ACSL1, ADAM32, ADAMTS16, ADAMTS19, ADCY8, ADGRL3, AK5, AKAIN1, AKAP19, ALX4, ANKH, AP1M2, AP5B1, ARHGAP24, ARHGAP25, ASB7, ASCC2, ASCL2, ASTN1, ASTN2, ASXL3, ATG9A, ATP5MC3, ATP6V0A2, ATP9B, AUTS2, AVPR1A, BARHL2, BASP1, BCAR3, BDNF, BEND5, BMP10, BNC2, BOLL, BRINP2, BST1, BTBD3, C14orf119, C21orf58, CA10, CACNA2D3, CACNB2, CADM2, CAMKMT, CATSPERE, CAVIN3, CBLN4, CBY3, CCDC178, CCDC50, CCDC68, CCNB1IP1, CCNH, CCSER1, CD8B2, CDH20, CDK14, CDK5R2, CDKL1, CEACAM21, CEBPD, CEBPE, CEP15, CETN3, CFAP100, CHL1, CHMP4C, CHRNB1, CIMAP1B, CLDN1, CLEC14A, CLSTN1, CMC1, CNTN1, CNTN5, CNTNAP5, COL4A1, COL4A3, COL4A4, CPNE6, CR1L, CRB3, CREB3L4, CRISPLD1, CRYBA2, CTSF, CTSG, CYP2J2, CYP46A1, CYP7B1, DAB1, DBR1, DBX2, DCDC2, DDX56, DHRS4L2, DIPK2A, DIXDC1, DMRT1, DNAAF9, DNAH10, DNAH9, DPP6, DPYSL3, DRC1, DRC11, DRGX, DSC3, DUOXA2, EEF1A1, EFEMP1, ELAVL2, EML1, EN1, ENTPD1, EPHA5, EPHA6, EPHA7, ERICH3, ERVMER34-1, ESD, ESRP2, ESRRG, EYA1, FABP3, FAM181B, FAM184B, FAM43B, FAT1, FBXO39, FCHSD2, FDFT1, FGF11, FJX1, FKBP11, FLRT2, FOXA1, FOXI2, FOXK1, FOXQ1, FPGT, FPGT-TNNI3K, FSTL5, FZD10, GABRA1, GABRA2, GABRA5, GABRA6, GABRG3, GALM, GALNT16, GALNT17, GAS2L3, GCFC2, GGCT, GLIPR1L2, GPR139, GPR141, GPR149, GPR150, GPR158, GPR160, GRIA2, GRIK1, GRIK2, GRK2, GRM1, GRM7, GSDMC, GSN, GUCY1A1, GUCY1B1, H1-2, H2BC3, H3C3, HAP1, HBS1L, HELZ2, HHEX, HM13, HMGCLL1, HOOK1, HOXA7, HOXA9, HOXC10, HOXD11, HOXD9, HS3ST4, HSD17B14, HSF4, HSPA1B, HSPA1L, HTR1A, HTR1E, ID4, IGSF22, INSM1, INSYN2A, ISL2, KCNN3, KCNV1, KLF15, KLHDC7B, KLHL9, KSR1, L3MBTL4, LAD1, LBX2, LGR5, LGSN, LHX2, LHX8, LLPH, LMCD1, LMTK2, LMX1A, LRG1, LRP12, LRRC4C, LRRIQ3, LTBP4, LUZP2, LYPD1, LYPD6, LYPD8, MACF1, MAFG, MAGI3, MAL, MAP1B, MAPK15, MARCHF11, MARCHF4, MARCO, MCF2L, MDGA2, ME1, MED13L, MED18, MEIS1, MEIS2, MEOX2, METTL25, MINDY3, MIPOL1, MLF1, MPC1, MPDZ, MPPED2, MRC2, MROH6, MRPL18, MRPS34, MS4A3, MSC, MSX2, MTARC2, MTMR3, MTMR7, MTNR1A, MYH14, MYLK4, MYO10, MYOCD, MYOD1, MYSM1, NAALAD2, NALCN, NANP, NCAM2, NDST3, NDUFAF1, NECTIN1, NEFL, NETO1, NFATC1, NID1, NKX2-5, NKX3-2, NLRP14, NME3, NR2C2AP, NR2E1, NRXN1, NRXN3, NUSAP1, NXN, NXPH1, ONECUT2, OOSP2, OR4E1, OXGR1, P2RY2, P3R3URF-PIK3R3, PAFAH1B3, PARP15, PAX5, PCBP3, PCDH17, PCDHAC2, PDE4D, PDE6A, PDE8A, PEG10, PGAP3, PHACTR2, PHYHIPL, PIK3AP1, PIK3R3, PIPOX, PLEKHA4, PLSCR1, PLSCR5, POU4F3, PPP1R9A, PPP2R3C, PRAC1, PRAC2, PREX2, PRKCZ, PRKG1, PRKG2, PRORP, PRR16, PRRT1, PRUNE2, PSTPIP1, PSTPIP2, PTCHD4, PYGO1, RAB14, RACK1, RAP1GAP2, RARRES1, RASEF, RASSF9, RBM47, RCN2, RDH10, RFX6, RGS7BP, RHBDD1, RHBG, RHOJ, RHPN1, RIMS1, RNF145, RNH1, RPH3AL, RSPO2, RTBDN, RWDD2B, S100A5, S100A7, SAR1A, SCAND3, SEC14L1, SELENOK, SEMA3C, SEMA3D, SEMA6B, SEPTIN8, SERPINB1, SGCE, SH3BP2, SIM1, SLC13A5, SLC17A5, SLC25A46, SLC39A1, SLC44A2, SLC4A11, SLC6A15, SLITRK3, SLITRK5, SNAPC1, SORL1, SOX17, SP3, SPAG1, ST6GALNAC3, STAC2, STARD13, STX1B, SYBU, TBX1, TCERG1, TCP1, TFAP2A, TFAP2C, THAP7, THNSL2, TLNRD1, TLX3, TMEM51, TMTC1, TNIP2, TNPO1, TNRC6C, TRIM27, TRIM39, TRIM47, TRIM58, TRIM61, TRIOBP, TRIQK, TRPC6, TTC23, TYSND1, UCP1, UGGT2, UNC80, URB1, UTS2B, VAX1, VGLL2, VMO1, VOPP1, VSTM2A, WNK4, WRNIP1, XAF1, YBEY, ZFP90, ZFPM2, ZIC4, ZMAT4, ZNF155, ZNF177, ZNF184, ZNF214, ZNF256, ZNF35, ZNF462, ZNF470, ZNF502, ZNF516, ZNF518B, ZNF559-ZNF177, ZNF649, ZNF667, ZNF678, ZNF679, ZNF736, ZNF783, ZSCAN5A
Column: IJC-157-788-s007.xlsx-Indirect-Unnamed_0

Genes (267): ACTR3, ADAMTS8, AFAP1, AIMP2, AKT1, ALK, AOPEP, APC, AR, AREL1, ARID1A, ARNT, ATM, AURKA, AXIN1, AXIN2, BARD1, BLM, BMPR1A, BRAF, BRCA1, BRCA2, BRIP1, BUB1B, C11orf65, CA9, CACNA1G, CARS2, CASP10, CASP5, CBS, CCDC186, CCND1, CD274, CD46, CD8A, CDH1, CDH11, CDK4, CDKN1B, CDKN1C, CDKN2A, CDKN2B, CEACAM5, CFLAR, CHEK2, CKAP4, COMT, CRYBG2, CTLA4, CTNNB1, CTSB, CYP17A1, CYP1A1, DICER1, DKK1, E2F1, E2F2, E2F4, EGF, EGFR, EIF2A, EIF2B2, ELAC2, EPCAM, EPM2AIP1, ERBB2, ERBB3, ERCC1, ERCC2, ERCC3, ERCC4, ESR1, ETS1, EXO1, EXT1, EXT2, EZH2, FAN1, FANCA, FANCC, FANCD2, FANCD2OS, FANCE, FANCF, FANCG, FANCM, FBXO11, FBXW7, FH, FLCN, FOS, FOXO3, FUT4, GABRR3, GALNT12, GALR1, GAST, GDPD2, GNAS, GNL3, GOLGA4, GPC3, GRB2, GSTM1, GSTP1, GSTT1, H1-3, HIF1A, HLA-A, HLA-B, HLA-C, HLA-G, HMGA2, HMMR, HNF1A, HNF1B, HOXA11, HOXA13, HOXB13, HRAS, IFI27, IGF1, IGF1R, IGF2, IGSF9B, IL3, IL6, IRF1, ITGA5, ITGA9, JUN, KIF1B, KIT, KLF6, KRAS, LRRFIP2, LY6G6C, MAP2K1, MAP3K1, MBL2, MDM2, MECOM, MET, MGMT, MLH1, MLH3, MMP14, MORC2, MORC4, MRE11, MSH2, MSH3, MSH4, MSH6, MSLN, MSR1, MT-CYB, MTHFR, MTUS2, MUC1, MUC16, MUC2, MUC5AC, MUTYH, MXI1, MYC, MYCN, MYH6, NBN, NDUFAF3, NEUROG1, NF1, NFKB1, NME1, NRAS, NTHL1, NTRK1, OGG1, OPCML, ORMDL1, PALB2, PCDH12, PCNA, PDCD1, PDGFRA, PGR, PIK3CA, PLAAT4, PLCD4, PMS1, PMS2, POLD1, POLE, POLR1H, PPARA, PPM1D, PRKDC, PRKN, PROM1, PTCH1, PTEN, PTPN13, PTPRG, RAD50, RAD51C, RAD51D, RAPGEFL1, RB1, RECK, RECQL4, RET, RINT1, RNASE1, RNASEL, RNF43, RUNX1, S100A4, S100A6, SDHB, SEPTIN9, SGK1, SHTN1, SLC22A5, SLC39A2, SMAD4, SMAD7, SMARCB1, SOD2, SOX2, SOX4, SP1, SPAAR, SPP1, SQSTM1, SRA1, STAT1, STAT3, STK11, SURF4, TAF1B, TFCP2, TFF1, TGFBR2, THY1, TLR4, TMPRSS4, TNFRSF19, TP53, TP73, TRIM24, TSC1, TSHR, TSPAN31, TUG1, UNC93A, VAMP8, VCAN, WRN, WT1, XPA, XRCC1, XRCC3, YWHAZ, ZEB1, ZMAT1, ZNF276
Column: IJC-157-788-s007.xlsx-Indirect-Unnamed_1

Genes (855): AADAT, AARD, AASDHPPT, AASS, ABCB5, ABCC8, ABCC9, ABCG2, ABHD5, ABHD8, ABTB2, ACBD4, ACP2, ACSF2, ACSL1, ADAMTS16, ADAMTS19, ADARB2, ADCY8, ADCY9, ADCYAP1, ADGRL3, ADRA1A, AGPAT5, AHCYL1, AKAP19, ALDH1A2, ALDH2, AMH, ANK3, ANKAR, ANKH, ANKHD1-EIF4EBP3, ANO3, AP3M2, APCDD1L, ARHGAP22, ARHGAP24, ARHGEF26, ARID3B, ASB18, ASCC2, ASCC3, ASCL1, ASCL2, ASH2L, ASIC2, ASNSD1, ASTN1, ASXL2, ASXL3, ATP5MC2, ATP5MC3, AVPR1A, B4GALNT2, BAALC, BAIAP2L1, BARHL1, BARHL2, BARX1, BASP1, BCAR3, BCL2L11, BDNF, BHLHE22, BMF, BNC1, BNC2, BRINP1, BRINP2, BRINP3, BSX, BTBD3, BTC, C11orf58, C11orf87, C17orf107, C18orf54, C2CD4A, C2orf15, C6orf141, CA10, CA4, CABLES1, CACNA1D, CACNA1E, CACNA2D3, CACNB2, CADM2, CAMKMT, CASR, CAVIN3, CBLN4, CCDC169, CCDC169-SOHLH2, CCDC63, CCSER1, CD34, CD40, CDH11, CDH15, CDH20, CDH6, CDIN1, CDK14, CDK5R1, CDK5R2, CDKL2, CDX2, CEACAM21, CENPF, CEP15, CEP43, CEP57L1, CFAP100, CFAP221, CFAP65, CH25H, CHAD, CHCHD4, CHMP4C, CHRNB1, CHRNE, CHST9, CIDEB, CITED2, CLDN11, CLEC14A, CLK3, CLVS2, CMAS, CNKSR3, CNTN1, CNTN4, CNTN5, CNTNAP2, COA5, COL11A2, COL4A1, COL4A3, COL4A4, COMT, CPQ, CRISPLD1, CRYAA, CRYZL1, CSMD1, CSMD3, CSRP1, CWH43, CXCL14, CXXC4, CYP26A1, CYP7B1, DBNDD2, DBX1, DBX2, DCC, DDX28, DDX31, DDX56, DDX60, DDX60L, DECR1, DEFB112, DHH, DHRS4L2, DIABLO, DIO3, DIPK2A, DIXDC1, DKK1, DLG2, DLX5, DMRTA2, DNAH9, DNAJC6, DONSON, DPH6, DPP6, DR1, DRC8, DRGX, DSC3, DTYMK, DYNAP, DYNLT5, E2F7, EBF2, EDNRB, EFCAB12, EFEMP1, EFR3A, EGR1, EID3, EIF4EBP3, EIPR1, ELAVL2, ELAVL4, EN1, EOMES, EPHA5, EPHA6, EPHA7, EPHX3, EPS8, ERBB2, ERBB4, ERBIN, ERCC6, ERCC8, ERICH3, ERVMER34-1, ESRP2, ESRRG, EVX1, FAAP100, FABP3, FAF1, FAM162B, FAM184B, FAM76A, FAM91A1, FAN1, FAT1, FBLN5, FBXL18, FBXO39, FCHO2, FER, FGF11, FHIT, FJX1, FLOT1, FLRT2, FLYWCH2, FNDC3A, FOXA1, FOXB2, FOXC1, FOXD1, FOXF2, FOXQ1, FREM2, FREM3, FSCN2, FSTL5, FZD10, G3BP2, GABRA2, GABRA4, GABRA5, GABRB3, GABRG2, GABRG3, GALNT16, GALNT17, GALNT9, GAREM1, GAS7, GATM, GDF10, GFM1, GLI3, GLIPR1L2, GNA13, GNAS, GNG13, GOLIM4, GOPC, GPAT3, GPC6, GPM6A, GPR137C, GPR149, GPR158, GPR160, GPR21, GPR83, GPX5, GRIA2, GRID2, GRIK1, GRIK2, GRIN2C, GRM1, GRM7, GSX2, GTF2H4, GTF3C4, GUCY1A1, GUCY1B1, H2BC17, HAND2, HAPLN4, HAS3, HCN1, HES5, HHEX, HIKESHI, HINT2, HMX2, HMX3, HNRNPAB, HOXA7, HOXA9, HOXB13, HOXB8, HOXC12, HOXC13, HOXC4, HOXC6, HOXC8, HOXD10, HOXD11, HOXD9, HPDL, HPS4, HS3ST4, HSF4, HSPA1A, HSPA1L, HSPA9, HSPE1, HSPE1-MOB4, HSPH1, HTR1B, HTR1D, HTR1E, ICAM1, ICAM4, ID4, IGSF22, ING5, INTU, IQCK, IRX1, ISLR2, ITGA8, ITPRID2, IVD, JKAMP, JMJD6, JMY, KANK1, KBTBD3, KCNJ8, KCNK13, KCNK2, KCNV1, KIAA1217, KIF26B, KLF10, KLHL14, KLHL21, KPNA2, KRCC1, L3HYPDH, L3MBTL4, LAD1, LAIR1, LAYN, LBX2, LGR5, LHX8, LIAT1, LIG4, LIME1, LIN7A, LINGO2, LLPH, LMCD1, LMX1A, LOC102724594, LOC728392, LOX, LPAR1, LRFN5, LRP1B, LRRC38, LRRC49, LRRCC1, LRRIQ1, LRRN1, LSAMP, LSR, LTB4R2, LUZP1, LUZP2, LVRN, LXN, LY75, LY75-CD302, LYPD1, LYPD6, MACROD2, MACROH2A1, MAD2L1BP, MAEA, MAFG, MAGI3, MAL, MAP1B, MAP2, MARCHF1, MARCHF11, MARCHF4, MARCKS, MARCO, MARK3, MARVELD2, MAST1, MBLAC2, MDGA2, ME1, ME3, MED13L, MEF2D, MEGF10, MEI4, MEIS1, MEIS2, MEOX2, METTL23, MGAT1, MICU3, MIPOL1, MMP16, MMP2, MPC1, MPPED2, MRPL18, MRPL34, MRPL57, MSANTD4, MSH2, MST1R, MSX2, MTARC2, MTMR3, MTMR7, MTSS2, MYH14, MYO10, MYO19, MYO1C, MYO3A, MYOD1, NAA20, NAALAD2, NADK2, NALCN, NANP, NAV3, NBEA, NCAM2, NCAPD3, NCBP1, NCBP2, NCBP2AS2, NDUFA6, NDUFAF2, NDUFAF3, NEDD4L, NEFL, NEGR1, NEIL1, NELFA, NEUROD1, NFATC2, NFE2L2, NFIX, NFYC, NID1, NKAIN3, NKX2-2, NKX2-5, NLGN1, NLRP1, NLRP14, NMNAT3, NOG, NOL4, NOL7, NOP14, NOVA1, NPAS2, NPNT, NPTX2, NPVF, NR1H3, NR2E1, NRG1, NRG3, NRXN1, NRXN3, NTRK2, NUBP2, NUDT1, NUFIP2, NXPH1, NXPH4, OLFM4, ONECUT1, ONECUT2, OPCML, OR2B2, OR6S1, ORC5, OSR2, OTP, OTX1, OTX2, OXCT1, OXGR1, P3R3URF-PIK3R3, PALM2AKAP2, PAPSS2, PARD3, PARVA, PASK, PAXIP1, PBX3, PCDH17, PCDH20, PCDH9, PCDHA1, PCDHA10, PCDHA11, PCDHA12, PCDHA13, PCDHA2, PCDHA3, PCDHA4, PCDHA5, PCDHA6, PCDHA7, PCDHA8, PCDHA9, PCDHAC2, PCDHGA10, PCDHGA11, PCDHGA12, PCDHGA5, PCDHGA6, PCDHGA7, PCDHGA8, PCDHGA9, PCDHGB1, PCDHGB2, PCDHGB3, PCDHGB4, PCDHGB5, PCDHGB6, PCDHGB7, PCSK1, PDE1C, PDE4A, PDE4D, PDE7A, PDE8A, PDGFRA, PDK4, PDP1, PDPK1, PENK, PES1, PEX5, PEX5L, PGLYRP1, PGR, PHACTR2, PHF13, PHOX2B, PHTF1, PHYHIPL, PIGW, PIK3R3, PKM, PKNOX1, PLA2G7, PLAAT1, PLEKHJ1, PLIN5, PLPP4, PLPPR1, PLPPR4, PLSCR1, PLXNC1, POLI, POU3F3, POU4F3, PPFIA4, PPP1R3C, PPP1R7, PPP1R9A, PPP2R2A, PRAC1, PRAC2, PRDM13, PRDM2, PREX2, PRKCZ, PRKG1, PRKG2, PRR15, PRR16, PRR20E, PRUNE2, PSMG1, PSTPIP2, PTCHD4, PTER, PTGFR, PTGS2, PTPN13, PTPRG, PTPRN, PTPRN2, PTX3, PYDC1, PYGO1, RAB3C, RAB3GAP2, RAB5B, RABGAP1, RAD17, RAPGEFL1, RAX, RBFOX1, RBM14, RBM14-RBM4, RBP1, RDH10, REC8, RFX6, RGS2, RHBG, RHOA, RHOBTB1, RHOJ, RIBC2, RICTOR, RIMS1, RIN1, RING1, RNF220, RNLS, RO60, ROBO3, ROR1, RORA, RRP15, RSPO2, RSPO4, RTN1, RWDD1, RXRB, S100A5, S100A6, S100A7, SCAND3, SDR42E1, SELENOK, SELENON, SELENOP, SEMA3C, SEMA3D, SEMA3E, SEPTIN8, SERPINE2, SETD6, SF3A2, SFSWAP, SGIP1, SGMS2, SHOX2, SIM1, SIPA1L3, SIRT5, SIX4, SKA3, SLAIN1, SLC10A4, SLC13A5, SLC25A48, SLC33A2, SLC4A7, SLC5A7, SLC6A1, SLC6A15, SLC6A3, SLC6A4, SLC7A2, SLC9B2, SLITRK1, SLITRK3, SLITRK5, SMC1B, SMO, SMPDL3A, SNAI2, SNTG1, SNX19, SNX8, SOX17, SOX2, SOX6, SOX9, SPAG1, SPAG8, SPART, SPATA16, SPATS1, SPHKAP, SPRY2, SPSB3, SRRM1, SSTR1, ST6GALNAC3, STAC, STARD13, STEAP2, STUM, SUOX, SVEP1, SYBU, TAC1, TAF7, TBCA, TBX18, TCERG1, TCF12, TCF4, TCN2, TCP1, TCTA, TENT5A, TFAP2A, TFAP2B, TFAP2C, TFAP2D, THAP10, THAP7, THUMPD3, TIGD7, TLNRD1, TLR4, TLX3, TMEM131, TMEM132C, TMEM200C, TMEM229A, TMEM260, TMEM43, TMEM51, TMPRSS2, TMTC1, TNFSF11, TNFSF4, TNPO1, TNRC18, TOM1L1, TRAM1L1, TRIM27, TRIM31, TRIM37, TRIM39, TRIM47, TRIM58, TRIM72, TRIM8, TRIM9, TRIOBP, TRIQK, TRPC6, TSC22D1, TSGA10, TSPAN19, TSSC4, TSTD2, TTLL6, TTPA, TXNDC16, TXNRD1, UBE2T, UCHL5, UCK2, UCP1, UNC50, UNC5D, UNC80, USP13, USP3, USP6, VAPA, VARS2, VAX1, VGLL2, VMO1, VPS13C, VPS16, VSTM2A, WARS2, WDR17, WDR86, WDR87, WDTC1, WEE1, WNK4, WNT2, WNT3A, WRAP73, WSCD2, WT1, XAF1, XRCC3, YJU2B, YTHDF3, ZBTB25, ZC3HAV1, ZDHHC22, ZFP30, ZFPM2, ZFYVE21, ZIC1, ZIC2, ZIC4, ZIC5, ZNF112, ZNF135, ZNF154, ZNF155, ZNF214, ZNF229, ZNF232, ZNF248, ZNF256, ZNF324, ZNF35, ZNF454, ZNF462, ZNF502, ZNF572, ZNF585B, ZNF616, ZNF660, ZNF660-ZNF197, ZNF667, ZNF75A, ZNF784, ZNF804B, ZNF841, ZSCAN1, ZWINT
Column: IJC-157-788-s004.xlsx-Input-Unnamed_0

Paper: PMC12178102 (part 3 of 4)
